Paper: PMC6194319
Source: Rummagene, which extracts columns of genes from supplementary tables. Genes are given as human symbols even where the study used another organism, and not in the table's order.

Column: Table_1.DOCX-0-Gene_symbol
Caption: Supplementary Table **1**  Click here for additional data file
Genes (14): CD14, GAPDH, LY96, NOD1, NOD2, TLR1, TLR2, TLR3, TLR4, TLR5, TLR6, TLR7, TLR8, TLR9
